Paper: PMC4482623 (part 28 of 41)
Source: Rummagene, which extracts columns of genes from supplementary tables. Genes are given as human symbols even where the study used another organism, and not in the table's order.

Column: pone.0130743.s007.xls-Top_10-Unnamed_16
Genes (1606): AARS1 AASDHPPT AATF ABCB1 ABCB6 ABCB7 ABCE1 ABCF2 ABHD11 ABHD4 ABT1 ACACA ACLY ACO2 ACOT13 ACOT8 ACOT9 ACP1 ACTR2 ACTR3 ADAT2 ADAT3 ADCK2 ADI1 ADK ADRM1 ADSL AGL AGMAT AGPAT1 AHCY AHSA1 AIFM2 AIMP1 AK2 ALAD ALDH18A1 ALDH4A1 ALDH5A1 ALDH7A1 ALG1 ALG12 ALG2 ALG8 ALKBH1 AMACR AMD1 AMPD2 ANAPC1 ANAPC10 ANAPC2 ANAPC5 AP1B1 AP1G1 AP1M1 AP2A2 AP2M1 AP3B2 AP3D1 APEH APIP APRT AQR ARCN1 ARFGAP1 ARFGAP2 ARFGEF1 ARG1 ARIH1 ARPC1A ARPC2 ARPC3 ARPC4 ARPC5 ASCC3 ASF1A ASL ASNS ASNSD1 ASPSCR1 ASS1 ATE1 ATG12 ATG3 ATG5 ATG7 ATG9A ATIC ATOX1 ATP13A1 ATP2C1 ATP5F1A ATP5F1B ATP5F1C ATP5F1D ATP5PB ATP5PD ATP5PO ATP6V0A1 ATP6V0B ATP6V0C ATP6V0D1 ATP6V1A ATP6V1B2 ATP6V1C1 ATP6V1D ATP6V1E1 ATP6V1F ATP6V1H ATP7B ATPAF1 ATR ATXN2L AVL9 BCAS2 BCAT1 BCCIP BCS1L BECN1 BET1 BIN3 BLMH BLVRB BMS1 BOP1 BRAP BRF1 BRIX1 BTAF1 BTF3L4 BUB3 BUD13 BUD23 BUD31 BYSL CAB39 CAD CAND1 CAP2 CAPZB CARS1 CAT CBS CCDC12 CCDC124 CCDC47 CCNC CCNH CCT2 CCT3 CCT4 CCT5 CCT6A CCT7 CCT8 CD2BP2 CDC123 CDC14A CDC16 CDC23 CDC27 CDC40 CDC45 CDC50A CDC5L CDC6 CDC73 CDIPT CDK5RAP1 CDO1 CDS1 CEBPZ CFAP52 CFDP1 CHAC2 CHAF1B CHMP1B CHMP2A CHMP4B CHMP5 CHMP6 CHORDC1 CHTF18 CIAO2B CIAO3 CIAPIN1 CKAP5 CLINT1 CLN3 CLNS1A CLPTM1 CLPX CLTC CMBL CNBP CNDP2 CNOT1 CNOT2 CNOT3 CNOT6L CNOT7 CNOT9 COG1 COG2 COG3 COG4 COG5 COG6 COG7 COG8 COPA COPB1 COPE COPG2 COPS2 COPS3 COPS4 COPS5 COPS6 COPS7B COPS8 COPZ1 COQ2 COQ5 COQ6 COQ8A COX11 COX15 COX17 COX5A COX5B CPOX CPSF1 CPSF2 CPSF3 CRCP CRNKL1 CRYM CS CSE1L CSNK2B CSTF3 CTDP1 CTH CTNNBL1 CTR9 CTU1 CTU2 CUL1 CUL3 CUL4B CWC15 CWC22 CWC27 CWF19L1 CYB5B CYC1 D2HGDH DAD1 DAP3 DARS1 DARS2 DBI DBR1 DCAF11 DCAF13 DCAF7 DCAKD DCPS DCTD DCTN1 DCTN2 DCTN4 DCTN5 DCTN6 DDB1 DDI2 DDO DDOST DDRGK1 DDX10 DDX17 DDX18 DDX23 DDX27 DDX39B DDX41 DDX46 DDX47 DDX54 DDX56 DDX6 DEGS1 DENR DERA DHDDS DHFR DHODH DHPS DHX15 DHX16 DHX37 DHX38 DHX8 DICER1 DIMT1 DIS3 DKC1 DLD DLST DMAP1 DMC1 DNA2 DNAJB12 DNAJC11 DNAJC19 DNAJC2 DNAJC21 DNAJC3 DNAJC7 DNAJC8 DNAJC9 DNPEP DOHH DPAGT1 DPH1 DPH2 DPH5 DPM1 DPP3 DR1 DRG1 DRG2 DSCC1 DSTYK DTD1 DTYMK DUS3L DYNC1H1 DYNC1I2 EARS2 EBNA1BP2 ECD ECHS1 ECPAS EDF1 EED EEF1A1 EEF1B2 EEF1E1 EEF1G EEF2 EFTUD2 EIF1AD EIF1AY EIF1B EIF2A EIF2AK4 EIF2B1 EIF2B2 EIF2B3 EIF2B4 EIF2B5 EIF2D EIF2S1 EIF2S2 EIF2S3 EIF3A EIF3B EIF3C EIF3D EIF3E EIF3F EIF3G EIF3H EIF3I EIF3J EIF3K EIF3L EIF3M EIF4A2 EIF4A3 EIF5 EIF5A EIF5B EIF6 ELAC2 ELOC ELOF1 ELP1 ELP2 ELP3 ELP4 EMG1 ENO1 ENOPH1 EPHX1 ERAL1 ERCC1 ERCC2 ERCC3 ERCC4 ERCC5 ERCC6 ERGIC2 ERN1 ERO1B ESD ESF1 ESS2 ETF1 ETFA ETFB ETFDH EXOC1 EXOC2 EXOC3 EXOC4 EXOC5 EXOC6B EXOC7 EXOC8 EXOSC1 EXOSC10 EXOSC2 EXOSC3 EXOSC4 EXOSC5 EXOSC7 EXOSC8 EXOSC9 FAF2 FAH FAHD1 FAM50A FAN1 FARS2 FARSA FARSB FASN FBP1 FBXO9 FDFT1 FDPS FECH FEN1 FH FIG4 FIS1 FITM2 FNTB FRA10AC1 FRG1 FTSJ3 FXN FZR1 G3BP2 G6PD GAA GALE GALT GANAB GAR1 GART GATB GBE1 GBF1 GCDH GCH1 GCLC GCN1 GCSH GDA GDI1 GET1 GET3 GET4 GFER GFM1 GFPT2 GFUS GINS1 GINS2 GINS3 GINS4 GLA GLDC GLO1 GLRX3 GLUD1 GLUL GMDS GMPPA GMPPB GMPS GNL1 GNL2 GNL3 GNPNAT1 GOLT1B GOSR1 GOSR2 GOT2 GPAA1 GPATCH1 GPD2 GPHN GPI GPN1 GPN3 GPS1 GPT2 GRHPR GRPEL1 GRWD1 GSK3B GSS GSTO1 GSTZ1 GTF2A1 GTF2A2 GTF2B GTF2E1 GTF2E2 GTF2F2 GTF2H1 GTF2H2 GTF2H3 GTF2H4 GTF2H5 GTF3C3 GTF3C5 GTPBP1 GTPBP3 GTPBP4 GUF1 GUK1 GYS1 H2AZ1 H4C14 HACL1 HARS1 HAT1 HBS1L HCCS HDDC2 HDHD3 HDHD5 HDLBP HEATR1 HEATR5B HEMK2 HEXB HGD HIBADH HIBCH HIRA HM13 HMBS HMGCR HMGCS1 HOOK3 HOXA2 HPD HSD17B4 HSP90AB1 HSPA4 HSPA5 HSPA8 HSPA9 HSPD1 HSPE1 HTATIP2 HUS1 HUWE1 HYOU1 IAH1 IARS1 IARS2 IBA57 ICMT IDE IDH2 IDH3A IDH3B IDI1 IER3IP1 IGBP1 IK IMP3 IMP4 IMPA1 IMPACT INO80 INTS11 IPO11 IPO4 IPO5 IPO7 IPO9 ISCU IST1 ISY1 ISYNA1 ITPA IVD IWS1 KARS1 KAT5 KCMF1 KIN KLHDC4 KPNB1 KRI1 KRR1 KYAT3 KYNU LACTB2 LARP1 LARS1 LCMT1 LDHD LEO1 LIG1 LIPT1 LNPK LONP1 LSM1 LSM12 LSM14A LSM2 LSM3 LSM4 LSM5 LSM6 LSM7 LSS LTN1 LTV1 LYAR LYRM4 MAD1L1 MAD2L1 MAD2L2 MAEA MAF1 MAGOH MAK16 MAN2C1 MAPRE1 MAT2A MAT2B MCAT MCCC2 MCM2 MCM3 MCM4 MCM5 MCM6 MCM7 MCM8 MCMBP MCTS1 MDH1 MDH2 MDN1 ME1 MECR MED10 MED31 MED6 MED7 MEMO1 METAP1 METAP2 METTL1 METTL14 METTL15 METTL16 METTL18 MFAP1 MICOS10 MIOS MIPEP MLH1 MLH3 MLST8 MMS19 MNAT1 MND1 MOCS2 MOCS3 MOGS MON1A MON2 MPHOSPH10 MPI MPST MRE11 MRI1 MRM1 MRPL1 MRPL11 MRPL12 MRPL13 MRPL15 MRPL16 MRPL17 MRPL2 MRPL20 MRPL22 MRPL23 MRPL24 MRPL3 MRPL4 MRPL43 MRPL46 MRPL49 MRPL58 MRPS11 MRPS12 MRPS14 MRPS16 MRPS17 MRPS2 MRPS7 MRPS9 MRRF MRS2 MRTO4 MSH2 MSH3 MSH4 MSH5 MSH6 MSRA MSTO1 MTG1 MTHFD1 MTHFD2 MTIF2 MTO1 MTOR MTREX MTRF1L MUS81 MUTYH MVD MVK MYBBP1A MZT1 NAA10 NAA15 NAA20 NAA25 NAA38 NAA40 NAA50 NADK NADSYN1 NAE1 NAF1 NAPA NAPEPLD NAPG NAPRT NARS1 NAT10 NAT9 NAXD NAXE NCAPD2 NCAPG NCAPH NCBP1 NCBP2 NDC80 NDUFA12 NDUFA13 NDUFA2 NDUFA5 NDUFA6 NDUFA8 NDUFA9 NDUFAB1 NDUFAF3 NDUFS1 NDUFS2 NDUFS3 NDUFS4 NDUFS7 NDUFS8 NDUFV1 NDUFV2 NEMF NFS1 NGDN NHP2 NIF3L1 NIP7 NIT1 NIT2 NLE1 NMD3 NMT2 NNT NOB1 NOC2L NOC3L NOC4L NOL10 NOL6 NOLC1 NOM1 NOP10 NOP14 NOP2 NOP53 NOP56 NOP58 NOSIP NPC1 NPLOC4 NPRL2 NPRL3 NSA2 NSF NSFL1C NSMCE1 NSUN2 NTHL1 NUBP1 NUBP2 NUDC NUDT21 NUDT5 NUP107 NUP155 NUP160 NUP205 NUP54 NUP62 NUP85 NUP93 NUP98 NUTF2 NXF1 OAT ODC1 OGDH OGFOD1 OGG1 OGT OLA1 ORC1 ORC2 ORC3 ORC4 ORC5 OSGEP OTUD6B OXA1L OXCT1 OXSM PA2G4 PAF1 PAFAH1B1 PAICS PAM16 PAN2 PAN3 PAPOLA PARK7 PARS2 PATL1 PAXIP1 PBLD PC PCID2 PCMT1 PCNA PCYOX1 PCYT2 PDCD11 PDCD2 PDCD5 PDCD6IP PDCL3 PDHA1 PDHB PDIA6 PDS5B PDXK PELO PEPD PES1 PEX1 PEX10 PEX12 PEX13 PEX14 PEX16 PEX19 PEX2 PEX3 PEX5 PFAS PFDN1 PFDN2 PFDN4 PFDN5 PFDN6 PGD PGGT1B PGK1 PGLS PGM1 PGM2 PGM3 PGS1 PHB1 PHB2 PHF5A PHGDH PI4KA PI4KB PIGA PIGK PIGN PIGO PIGP PIGS PIGT PIGU PIGV PIK3C3 PIK3R4 PIKFYVE PIN1 PIN4 PINX1 PIPOX PIR PISD PITHD1 PITRM1 PLA2G15 PLAA PLD1 PLPBP PLRG1 PLS3 PM20D2 PMM2 PMPCB PMS2 PNKP PNO1 PNP PNPT1 POLA1 POLA2 POLD1 POLD2 POLD3 POLE POLE2 POLE3 POLG POLH POLK POLR1A POLR1B POLR1C POLR1D POLR1E POLR1H POLR2A POLR2B POLR2C POLR2D POLR2E POLR2F POLR2G POLR2H POLR2I POLR2J POLR2K POLR2L POLR3A POLR3B POLR3C POLR3D POLR3E POLR3F POLR3H POLRMT POMP POP1 POP4 POP5 PPA1 PPAN PPAT PPCS PPID PPIL1 PPIL2 PPIL4 PPIP5K2 PPME1 PPOX PPP1R7 PPP2CB PPP2R1A PPP2R2D PPP2R5D PPP3CA PPP4C PPP4R3A PPP5C PPP6C PPTC7 PPWD1 PRC1 PRDX5 PRDX6 PREP PRIM1 PRIM2 PRKCSH PRMT5 PRP4K PRPF18 PRPF19 PRPF3 PRPF31 PRPF38A PRPF39 PRPF4 PRPF6 PRPF8 PRUNE1 PSAT1 PSMA1 PSMA2 PSMA3 PSMA4 PSMA5 PSMA6 PSMA7 PSMB1 PSMB2 PSMB3 PSMB4 PSMB6 PSMB7 PSMC1 PSMC2 PSMC3 PSMC4 PSMC5 PSMC6 PSMD1 PSMD11 PSMD12 PSMD13 PSMD14 PSMD2 PSMD3 PSMD4 PSMD5 PSMD6 PSMD7 PSMD8 PSMD9 PSME4 PSMG2 PSPH PSTPIP1 PTGES3 PTPA PTRH2 PUM3 PUS1 PWP1 PWP2 PXMP4 PYCR3 PYM1 QDPR QPCT QPRT QTRT1 RABAC1 RABGGTB RACK1 RAD1 RAD17 RAD21 RAD23B RAD50 RAD51 RAD9A RAE1 RAN RANBP1 RANGAP1 RANGRF RARS1 RBBP4 RBKS RBM17 RBM19 RBM22 RBM25 RBM28 RBM34 RBM8A RBMX2 RECQL REEP5 RER1 REV1 REV3L REXO2 RFC1 RFC2 RFC3 RFC4 RFC5 RFK RFT1 RHOT1 RIC1 RICTOR RIDA RINT1 RIOK1 RIOK2 RMND5A RNASEH2A RNASEH2C RNASET2 RNF10 RNF113A RNGTT RNMT RPA1 RPA2 RPE RPF2 RPIA RPL10 RPL10A RPL11 RPL12 RPL13 RPL13A RPL14 RPL15 RPL17 RPL18 RPL18A RPL19 RPL21 RPL22 RPL23 RPL23A RPL24 RPL26 RPL27 RPL27A RPL28 RPL3 RPL30 RPL31 RPL32 RPL34 RPL35 RPL35A RPL36 RPL37 RPL37A RPL38 RPL4 RPL5 RPL6 RPL7 RPL7A RPL8 RPL9 RPLP0 RPLP1 RPLP2 RPN1 RPP30 RPRD1B RPS10 RPS11 RPS12 RPS13 RPS14 RPS15 RPS15A RPS16 RPS17 RPS18 RPS19 RPS2 RPS20 RPS21 RPS23 RPS24 RPS25 RPS26 RPS27 RPS27A RPS28 RPS29 RPS3 RPS3A RPS4X RPS5 RPS6 RPS7 RPS8 RPS9 RPSA RPTOR RPUSD2 RRAGA RRAGC RRM1 RRM2 RRN3 RRP12 RRP15 RRP7A RRP8 RRP9 RRS1 RSL1D1 RSL24D1 RTF1 RUVBL1 RUVBL2 RWDD1 SACM1L SAE1 SAMHD1 SAMM50 SAP18 SART1 SART3 SBDS SCD SCFD1 SCP2 SCYL1 SCYL2 SDAD1 SDHA SDHAF2 SDHB SDHC SEC13 SEC22B SEC23A SEC24B SEC24C SEC31A SEC61A2 SEC61B SEC61G SEC63 SEL1L SENP8 SF1 SF3A1 SF3A3 SF3B1 SF3B2 SF3B3 SF3B4 SF3B5 SGPL1 SHMT1 SHMT2 SHPRH SHQ1 SIN3A SKIC2 SKIC3 SKP1 SLC11A2 SLC20A1 SLC25A3 SLC33A1 SLC66A2 SLU7 SLX1B SMARCA5 SMC1A SMC2 SMC3 SMC4 SMC5 SMC6 SMG8 SMNDC1 SMU1 SNAP91 SND1 SNF8 SNIP1 SNRNP200 SNRNP27 SNRNP40 SNRPC SNRPD1 SNRPD2 SNRPD3 SNRPE SNRPF SNRPG SNU13 SNW1 SOD2 SORD SPCS2 SPCS3 SPTLC1 SPTLC2 SQLE SQOR SRCAP SRM SRP14 SRP19 SRP54 SRP68 SRP72 SRP9 SRPRA SRR SRRT SSBP1 SSR1 SSR2 SSRP1 SSU72 STIP1 STOML2 STT3B STUB1 STX16 STX18 STX5 STX6 STXBP1 SUB1 SUCLA2 SUCLG1 SUGT1 SUOX SUPT16H SUPT3H SUPT4H1 SUPT5H SUPT6H SUPV3L1 SURF1 SURF4 SYAP1 SYF2 SYMPK SYS1 SYVN1 TACO1 TAF1 TAF11 TAF13 TAF2 TAF5 TAF7 TAF8 TALDO1 TARS1 TAT TATDN1 TBC1D20 TBC1D22B TBCA TBCB TBCD TBCE TBL3 TBP TCEA1 TCF25 TCP1 TDP1 TECR TELO2 TFIP11 THG1L THOC1 THOC2 THOC3 THOC7 THOP1 THUMPD1 THYN1 TIMELESS TIMM10 TIMM13 TIMM17B TIMM23 TIMM44 TIMM50 TIPRL TKFC TKT TMED10 TMEM115 TMEM165 TMF1 TNPO1 TNPO3 TOMM40 TOP1 TOP2A TOP3A TP53RK TPI1 TPR TPRKB TPT1 TRAPPC1 TRAPPC3 TRAPPC4 TRAPPC5 TRAPPC6B TRIAP1 TRIP13 TRIT1 TRMT1 TRMT11 TRMT112 TRMT5 TRMT6 TRMT61A TRRAP TSEN34 TSFM TSG101 TSN TSNAX TSR1 TSR2 TTC1 TTC27 TTC4 TTI1 TUBG1 TUBGCP2 TUBGCP3 TUFM TUSC3 TWF1 TXN2 TXNDC17 TXNDC9 TXNL1 TXNL4A TYMS TYW1 U2AF1 U2AF2 U2SURP UAP1 UBA1 UBA2 UBA3 UBA5 UBA52 UBE2A UBE2H UBE2I UBE3C UBL5 UBR7 UBXN1 UBXN7 UCHL3 UCHL5 UCK2 UFC1 UFD1 UFL1 UGCG UGDH UGGT1 UGP2 UNG UPF1 UPF2 UPF3B UQCRB UQCRFS1 UQCRH URB1 URM1 UROD USO1 USP14 USP39 USP5 USP7 UTP11 UTP14A UTP15 UTP18 UTP20 UTP23 UTP25 UTP3 UTP4 UVRAG VAC14 VAMP7 VARS1 VBP1 VCP VMP1 VPS11 VPS16 VPS18 VPS25 VPS26B VPS28 VPS29 VPS33A VPS35 VPS36 VPS39 VPS41 VPS45 VPS4B VPS50 VPS52 VPS53 VPS54 VPS72 VTA1 WARS1 WDHD1 WDR1 WDR26 WDR3 WDR36 WDR43 WDR46 WDR48 WDR59 WDR6 WDR70 WDR74 WDR75 WDR82 WDR89 WRAP53 WRAP73 WRNIP1 XAB2 XDH XPA XPC XPNPEP1 XPNPEP3 XPO1 XPO5 XPO7 XPOT XPR1 XRCC5 XRCC6 XYLB YARS1 YARS2 YEATS4 YIF1B YJU2B YKT6 YOD1 YRDC ZC3H15 ZDHHC17 ZMAT2 ZMPSTE24 ZNF207 ZNF593 ZNF598 ZNF622 ZNF830

Column: pone.0130743.s007.xls-Top_15-The_true_essential_proteins_in_the_top_15_of_proteins_ranked_by_LSED-XC_methods_and_XC_methods_in_Homo_sapiens
Genes (2420): AATF ABCF1 ABI1 ABRAXAS1 ABRAXAS2 ACACA ACD ACIN1 ACLY ACTB ACTL6A ACTN1 ACTN4 ACTR5 ACTR8 ACVR1 ADAP1 ADAR ADD1 ADNP ADRB2 ADRM1 AEBP2 AFF1 AFF4 AGL AGO2 AGO4 AHNAK AHR AICDA AIFM1 AIMP2 AIP AIRE AKAP11 AKAP13 AKAP8 AKAP8L AKT1 AKT2 AKTIP ALK ALYREF ANAPC1 ANAPC10 ANAPC11 ANAPC13 ANAPC16 ANAPC2 ANAPC4 ANAPC5 ANAPC7 ANKRD28 ANP32A ANP32B ANP32E ANXA1 ANXA7 APAF1 APBB1 APC APEH APEX1 API5 APLP2 APP APPBP2 APPL1 APTX AQR AR ARID1A ARID1B ARID2 ARID3A ARID4A ARID4B ARIH2 ARNT ARRB1 ARRB2 ASCC3 ASF1A ASF1B ASH2L ATAD2 ATF1 ATF2 ATF3 ATF4 ATF6 ATF7IP ATM ATN1 ATP4A ATP6V1B1 ATR ATRIP ATRX ATXN1 ATXN1L ATXN2 ATXN2L ATXN3 ATXN7 ATXN7L3 AURKA AURKB AURKC AXIN1 BABAM2 BACH1 BACH2 BAG1 BAG3 BAG4 BAIAP2L1 BANF1 BANP BAP1 BARD1 BASP1 BATF BATF2 BATF3 BAX BAZ1A BAZ1B BBS1 BCAR1 BCAS2 BCCIP BCL10 BCL11A BCL11B BCL2 BCL2L1 BCL3 BCL6 BCLAF1 BCOR BCORL1 BECN1 BHLHE40 BID BIN1 BIRC2 BIRC3 BIRC5 BIRC7 BLM BLMH BLZF1 BMAL1 BMI1 BOP1 BPTF BRCA1 BRCA2 BRCC3 BRD2 BRD4 BRD7 BRD8 BRF1 BRF2 BRIP1 BRIX1 BRMS1 BRMS1L BTF3 BTG1 BTK BTRC BUB1 BUB1B BUB3 BUD23 BUD31 BYSL C1QBP CA9 CABIN1 CACNA1A CACYBP CAD CALCOCO2 CALM1 CALM2 CALM3 CALR CAMK1 CAMK1D CAMK2A CAMK2B CAMK2D CAMKK2 CAND1 CAPN2 CARM1 CASK CASP2 CASP3 CASP6 CASP7 CASP8 CASP8AP2 CASP9 CAV1 CAVIN1 CBFA2T2 CBFA2T3 CBFB CBL CBLB CBLC CBX1 CBX2 CBX3 CBX4 CBX5 CBX6 CBX7 CBX8 CCAR1 CCAR2 CCDC85B CCNA1 CCNA2 CCNB1 CCNC CCND1 CCND2 CCND3 CCNE1 CCNF CCNG1 CCNH CCNT1 CCNT2 CCT2 CCT4 CCT5 CD2AP CD2BP2 CD4 CD44 CD81 CDC16 CDC20 CDC23 CDC25A CDC25B CDC25C CDC26 CDC27 CDC34 CDC37 CDC40 CDC45 CDC5L CDC6 CDC7 CDC73 CDCA5 CDCA8 CDK1 CDK11A CDK12 CDK13 CDK2 CDK20 CDK2AP1 CDK4 CDK5R1 CDK6 CDK7 CDK8 CDK9 CDKN1A CDKN1B CDKN1C CDKN2A CDKN2AIP CDKN2C CDT1 CDV3 CDYL CEBPB CEBPD CEBPE CEBPG CEBPZ CENPA CENPB CENPC CENPE CENPF CENPM CENPN CENPO CENPU CEP152 CEP350 CEP70 CFL1 CFTR CHAF1A CHAF1B CHCHD3 CHD1 CHD1L CHD3 CHD4 CHD7 CHD8 CHEK1 CHEK2 CHFR CHMP5 CHRAC1 CHTF18 CHUK CIB1 CIC CIITA CILK1 CIRBP CITED2 CKB CKS1B CLIC1 CLK1 CLK2 CLK3 CLN3 CLNS1A CLOCK CLP1 CLSPN CLU CNBP CNOT1 CNOT10 CNOT12 CNOT2 CNOT3 CNOT4 CNOT6 CNOT7 CNOT9 COIL COMMD1 COP1 COPG1 COPS2 COPS3 COPS4 COPS5 COPS6 COPS7A COPS7B COPS8 CPNE1 CPS1 CPSF1 CPSF2 CPSF3 CPSF6 CPSF7 CRBN CREB1 CREB3 CREBBP CREBZF CREM CRKL CRNKL1 CRX CRY1 CRY2 CRYAB CSE1L CSNK1A1 CSNK1D CSNK1E CSNK2A1 CSNK2A2 CSNK2B CSTF1 CSTF2 CSTF3 CTBP1 CTBP2 CTCF CTDP1 CTNNB1 CTNNBIP1 CTNNBL1 CTR9 CTSB CUEDC2 CUL1 CUL2 CUL3 CUL4B CUL5 CUL7 CUX1 CWC15 CWC22 CXXC1 CYCS DACH1 DAP3 DAPK3 DARS1 DAXX DAZAP1 DAZAP2 DBF4 DCAF1 DCAF6 DCAF7 DCC DCK DCLRE1C DCP1A DCP2 DCPS DDB1 DDB2 DDIT3 DDX1 DDX17 DDX18 DDX19A DDX19B DDX20 DDX21 DDX23 DDX24 DDX27 DDX3X DDX41 DDX42 DDX46 DDX47 DDX5 DDX50 DDX52 DDX54 DDX56 DEAF1 DEDD DEK DFFB DGCR8 DGKZ DHX15 DHX16 DHX36 DHX38 DHX8 DHX9 DIDO1 DIS3 DKC1 DLG3 DLST DMAP1 DMPK DNAJA3 DNAJB1 DNAJB11 DNAJB6 DNAJC7 DNAJC8 DNMT1 DNMT3A DNMT3B DNMT3L DNTTIP2 DOT1L DPF2 DPY30 DR1 DRAP1 DRG1 DSN1 DST DTL DTNBP1 DTX1 DTX3L DUSP1 DUSP6 DUSP9 DVL2 DYNLL1 DYRK1A DYRK1B DYRK2 E2F1 E2F2 E2F3 E2F4 E2F6 E4F1 EAF1 EBNA1BP2 ECD ECPAS ECSIT ECT2 EDC4 EDF1 EED EEF1A1 EEF1A2 EEF1D EEF1G EEF2 EEF2K EFTUD2 EGFR EGLN1 EGLN2 EGLN3 EGR1 EGR2 EHMT1 EHMT2 EIF2AK2 EIF2S1 EIF3B EIF3C EIF3D EIF3E EIF3F EIF3G EIF3H EIF3I EIF3L EIF4A1 EIF4A2 EIF4A3 EIF4B EIF4E EIF4G1 EIF5 EIF5A EIF6 ELAC2 ELAVL1 ELF3 ELK1 ELL ELL2 ELOA ELOA2 ELOB ELOC ELP1 ELP2 ELP3 EMD ENO1 ENY2 EP300 EP400 EPAS1 EPB41 EPC1 EPRS1 EPS15L1 ERBB3 ERBB4 ERCC1 ERCC2 ERCC3 ERCC4 ERCC5 ERCC6 ERCC8 ERG ESCO2 ESPL1 ESR1 ESR2 ESRRA ESRRG ETS1 ETS2 ETV1 ETV4 ETV6 EWSR1 EXO1 EXOSC10 EXOSC2 EXOSC3 EXOSC4 EXOSC5 EXOSC6 EXOSC7 EXOSC8 EXOSC9 EZH2 FAF1 FAN1 FANCA FANCC FANCD2 FANCE FANCF FANCG FANCI FANCL FANCM FAS FASN FAU FBL FBXO11 FBXO25 FBXO3 FBXO32 FBXO5 FBXO7 FBXW11 FBXW7 FEM1B FEN1 FGF1 FGFR2 FHL1 FHL2 FHL3 FHOD1 FIP1L1 FKBP3 FKBP4 FKBP5 FLI1 FLII FLNA FMR1 FOS FOSL1 FOXA2 FOXH1 FOXM1 FOXO1 FOXO3 FOXO4 FOXP3 FRA10AC1 FTSJ3 FUBP1 FUBP3 FUS FXR1 FYTTD1 FZR1 G3BP1 GABPA GABPB1 GADD45A GADD45B GADD45G GADD45GIP1 GAPDH GAR1 GATA1 GATA2 GATA3 GATA4 GATAD2A GATAD2B GCM1 GEMIN4 GEMIN5 GFI1 GFI1B GHR GINS3 GINS4 GIT2 GLI1 GLI3 GLYR1 GMNN GNAI3 GNB1 GNB2 GNB5 GNL2 GNL3 GPKOW GPS1 GPS2 GRAP2 GRB2 GRK2 GRK5 GRWD1 GSK3B GSTP1 GTF2A1 GTF2A1L GTF2B GTF2E1 GTF2E2 GTF2F1 GTF2F2 GTF2H1 GTF2H2 GTF2H4 GTF2I GTF3C1 GTF3C2 GTF3C3 GTF3C4 GTF3C5 GTPBP4 GZMB H1-0 H1-1 H1-10 H1-2 H1-3 H1-4 H1-5 H2AC1 H2AC18 H2AC20 H2AC21 H2AC4 H2AC7 H2AC8 H2AX H2AZ1 H2AZ2 H2BC1 H2BC13 H2BC21 H2BC26 H2BC3 H3-3A H3-4 H3-5 H3C1 H3C14 H3C15 H3C2 H3C6 H4C1 H4C11 H4C12 H4C13 H4C14 H4C15 H4C16 H4C2 H4C3 H4C4 H4C5 H4C6 H4C8 H4C9 HABP4 HADHA HAND2 HAT1 HAX1 HBA1 HBP1 HCFC1 HCLS1 HDAC1 HDAC10 HDAC11 HDAC2 HDAC3 HDAC4 HDAC5 HDAC6 HDAC7 HDAC8 HDAC9 HDGF HDLBP HEATR1 HECW2 HELLS HELZ HERC2 HERC5 HES1 HEXIM1 HEY2 HEYL HIC1 HIF1A HIF1AN HINFP HINT1 HIPK2 HIPK3 HIRA HIRIP3 HIVEP1 HK1 HLTF HMG20A HMG20B HMGA1 HMGA2 HMGB1 HMGB2 HMGB3 HMGN1 HNF1A HNF4A HNRNPA0 HNRNPA1 HNRNPA2B1 HNRNPA3 HNRNPAB HNRNPC HNRNPCL1 HNRNPD HNRNPDL HNRNPF HNRNPH1 HNRNPH2 HNRNPH3 HNRNPK HNRNPL HNRNPM HNRNPR HNRNPU HNRNPUL1 HNRNPUL2 HOXA1 HOXA5 HOXA9 HOXB9 HOXC11 HOXC9 HOXD4 HP1BP3 HRAS HSF1 HSF2 HSP90AA1 HSP90AB1 HSPA1A HSPA1B HSPA2 HSPA4 HSPA4L HSPA5 HSPA8 HSPA9 HSPB1 HSPB2 HSPH1 HTATSF1 HTT HUS1 HUWE1 IBTK ID1 ID2 ID3 IDH3G IGF1R IGF2BP1 IGF2BP2 IGF2BP3 IK IKBKB IKBKE IKBKG IKZF1 IKZF2 IKZF3 IKZF4 ILF2 ILF3 ILK IMPDH2 INCENP ING1 ING2 ING3 ING4 ING5 INO80 INO80B INO80C INO80D INO80E INTS1 INTS10 INTS11 INTS2 INTS3 INTS4 INTS5 INTS6 INTS7 INTS9 IPO11 IPO13 IPO4 IPO5 IPO7 IPO9 IQCB1 IQGAP1 IRF1 IRF2 IRF3 IRF4 IRF5 IRF7 IRF8 IRF9 ISG15 ISL1 ITCH ITGA4 ITGB1 ITGB3BP IVNS1ABP JADE1 JAK1 JAK2 JDP2 JMJD1C JMJD6 JUN JUNB JUND JUP KANSL1 KARS1 KAT2A KAT2B KAT5 KATNA1 KCNIP3 KCTD10 KCTD5 KDM1A KDM2A KDM2B KDM3A KDM3B KDM4A KDM4B KDM5A KDM5B KDM5C KDM6A KDM6B KDR KEAP1 KHDRBS1 KHDRBS2 KHDRBS3 KHSRP KIF23 KIF2C KIF4A KIFAP3 KLF1 KLF10 KLF11 KLF4 KLF5 KLF6 KLHL20 KMT2A KMT2E KMT5A KNL1 KPNA1 KPNA2 KPNA3 KPNA4 KPNA6 KPNB1 KRR1 KRT14 KRT18 KRT8 KYNU L3MBTL1 L3MBTL2 LARP7 LARS1 LAS1L LATS2 LBR LDB1 LDHA LDHB LDOC1 LEF1 LEO1 LGALS1 LIG3 LIG4 LIMD1 LIMK1 LIN37 LIN54 LIN9 LMNA LMNB1 LMNB2 LMO2 LMO4 LMO7 LPP LPXN LRPPRC LRRC59 LRRFIP1 LRRK2 LSM1 LSM2 LSM3 LSM4 LSM5 LSM6 LSM7 LUC7L LUC7L2 LUC7L3 LYAR LYN MACROH2A1 MAD1L1 MAD2L1 MAD2L1BP MAD2L2 MAF MAFB MAFF MAFG MAFK MAGEA11 MAGOH MALT1 MAML1 MAP1S MAP2 MAP2K2 MAP2K3 MAP2K5 MAP2K6 MAP2K7 MAP3K1 MAP3K2 MAP3K7 MAPK1 MAPK10 MAPK11 MAPK12 MAPK13 MAPK14 MAPK3 MAPK6 MAPK8 MAPK8IP1 MAPK9 MAPKAP1 MAPKAPK2 MAPKAPK3 MAPKAPK5 MAPT MARCKS MARK2 MATR3 MAX MBD1 MBD2 MBD3 MBD4 MBIP MBNL1 MBP MCC MCL1 MCM10 MCM2 MCM3 MCM3AP MCM4 MCM5 MCM6 MCM7 MCRS1 MDC1 MDFI MDH2 MDM2 MDM4 MDN1 MEAF6 MECOM MECP2 MED1 MED10 MED11 MED12 MED13 MED14 MED15 MED16 MED17 MED18 MED19 MED20 MED21 MED22 MED23 MED24 MED25 MED26 MED27 MED28 MED29 MED30 MED31 MED4 MED6 MED7 MED8 MED9 MEF2A MEF2C MEF2D MEIS1 MEN1 METTL1 MGA MGMT MGRN1 MIB1 MIF4GD MIS12 MITF MKI67 MKNK2 MLF2 MLH1 MLLT1 MLLT3 MMS19 MNAT1 MORF4L2 MPG MRE11 MRPL58 MRTFA MRTO4 MSH2 MSH3 MSH6 MSL2 MSL3 MSX1 MSX2 MTA1 MTA2 MTA3 MTDH MTF2 MTOR MTREX MUC1 MUL1 MVP MXD1 MYB MYBBP1A MYBL2 MYC MYCBP MYCBP2 MYCN MYEF2 MYH9 MYO1C MYO6 MYOCD MYOD1 MYOG MYSM1 NAA10 NAA15 NAA38 NABP2 NACA NACC1 NAF1 NAP1L1 NAP1L4 NASP NAT10 NBN NBR1 NCAPD2 NCAPG NCAPH NCBP1 NCBP2 NCK1 NCOA1 NCOA2 NCOA3 NCOA4 NCOA6 NCOR1 NCOR2 NDC80 NDEL1 NDN NEDD4 NEDD4L NEDD8 NEDD9 NEK2 NEK6 NEK9 NELFB NELFCD NELFE NF1 NF2 NFATC1 NFATC2 NFE2 NFE2L1 NFE2L2 NFIA NFKB1 NFKB2 NFKBIA NFKBIB NFRKB NFX1 NFYA NFYB NFYC NGFR NHERF1 NHERF2 NHLRC1 NHP2 NIFK NIPBL NKAP NKRF NKX2-5 NKX3-1 NLK NME1 NME2 NMI NOC2L NOC4L NOL3 NOLC1 NONO NOP2 NOP53 NOP56 NOP58 NOS2 NOTCH1 NOTCH2 NPAS2 NPAT NPEPPS NPLOC4 NPM1 NR0B1 NR0B2 NR1D2 NR1H2 NR1H3 NR1H4 NR1I2 NR1I3 NR2C1 NR2C2 NR2E1 NR2E3 NR2F1 NR2F2 NR2F6 NR3C1 NR3C2 NR4A1 NR4A2 NR5A1 NR5A2 NRBP1 NRF1 NRIP1 NSD2 NSD3 NSFL1C NSL1 NSMCE2 NSUN2 NTRK1 NUB1 NUBP2 NUCLEOLIN NUDC NUDT21 NUF2 NUFIP2 NUMA1 NUMB NUP107 NUP133 NUP153 NUP155 NUP160 NUP188 NUP205 NUP214 NUP43 NUP50 NUP54 NUP62 NUP85 NUP88 NUP93 NUP98 NXF1 OAS3 OGA OGT OLA1 OTUD7B P3H1 PA2G4 PABPC1 PABPC4 PABPN1 PAF1 PAFAH1B2 PAPOLA PARD3 PARK7 PARN PARP1 PARP2 PATL1 PAWR PAX3 PAX6 PAXIP1 PBRM1 PBX1 PBXIP1 PCBD1 PCBP1 PCBP2 PCGF1 PCGF2 PCGF3 PCGF5 PCGF6 PCK1 PCLAF PCNA PDCD11 PDCD4 PDCD5 PDE4DIP PDLIM1 PDPK1 PDS5A PDS5B PEG10 PELI1 PELO PELP1 PER1 PER2 PES1 PEX19 PFDN1 PFDN2 PFDN5 PFN1 PGK1 PGR PGRMC1 PHAX PHB1 PHB2 PHC1 PHC2 PHC3 PHF1 PHF10 PHF21A PHF5A PHF7 PHF8 PHKG2 PHLPP1 PIAS1 PIAS2 PIAS3 PIAS4 PIK3C2A PIK3R2 PIM1 PIN1 PINX1 PITX2 PKM PKN1 PKN2 PKP2 PLCG1 PLK1 PLK3 PLK4 PLRG1 PLSCR1 PML PMS1 PMS2 PNKP PNN PNO1 PNRC1 PNRC2 POGZ POLA1 POLA2 POLB POLD1 POLD2 POLD3 POLE POLE2 POLE3 POLH POLI POLR1A POLR1B POLR1C POLR1D POLR1E POLR1G POLR1H POLR2A POLR2B POLR2C POLR2D POLR2E POLR2F POLR2G POLR2H POLR2I POLR2J POLR2K POLR2L POLR3A POLR3B POLR3C POLR3D POLR3F POLR3H POM121 POMP POP1 POP7 POT1 POU1F1 POU2AF1 POU2F1 POU2F2 POU5F1 PPARA PPARD PPARG PPARGC1A PPARGC1B PPHLN1 PPIA PPID PPIE PPIG PPIH PPIL1 PPIL3 PPM1B PPM1G PPP1CA PPP1CB PPP1CC PPP1R10 PPP1R12A PPP1R13B PPP1R8 PPP2CA PPP2CB PPP2R1A PPP2R2A PPP2R5A PPP2R5C PPP2R5D PPP3CA PPP4C PPP4R2 PPP4R3A PPP5C PPP6R1 PPP6R3 PQBP1 PRAME PRC1 PRDM1 PRDX1 PRDX2 PRDX5 PRIM1 PRKAA1 PRKAR1A PRKCA PRKCZ PRKD1 PRKD2 PRKDC PRKN PRMT1 PRMT2 PRMT5 PRMT6 PRMT7 PRNP PROX1 PRP4K PRPF19 PRPF3 PRPF31 PRPF38A PRPF4 PRPF40A PRPF6 PRPF8 PRSS23 PSIP1 PSMA1 PSMA2 PSMA3 PSMA4 PSMA5 PSMA6 PSMA7 PSMA8 PSMB1 PSMB2 PSMB3 PSMB4 PSMB5 PSMB6 PSMB7 PSMB8 PSMB9 PSMC1 PSMC2 PSMC3 PSMC4 PSMC5 PSMC6 PSMD1 PSMD10 PSMD11 PSMD12 PSMD13 PSMD14 PSMD2 PSMD3 PSMD4 PSMD5 PSMD6 PSMD7 PSMD8 PSMD9 PSME3 PSME4 PSMF1 PSPC1 PSTPIP1 PTBP1 PTBP2 PTEN PTGES3 PTGS2 PTMS PTOV1 PTPA PTPN11 PTPN14 PTPN23 PTTG1 PUF60 PURA PURB PUS1 PWP1 PWP2 PYM1 QKI RAC1 RAC2 RACGAP1 RACK1 RAD1 RAD17 RAD18 RAD21 RAD23A RAD23B RAD50 RAD51 RAD52 RAD54B RAD54L2 RAD9A RAE1 RAF1 RAG1 RAI1 RALY RAN RANBP1 RANBP2 RANBP3 RANBP9 RANGAP1 RARA RARB RARG RARS1 RASSF1 RASSF2 RB1 RB1CC1 RBBP4 RBBP5 RBBP6 RBBP7 RBBP8 RBFOX1 RBL1 RBL2 RBM10 RBM14 RBM15 RBM15B RBM17 RBM22 RBM23 RBM25 RBM28 RBM3 RBM39 RBM4 RBM42 RBM5 RBM8A RBMS1 RBMX RBPJ RBPMS RBX1 RCC1 RCC2 RCHY1 RCOR1 RCOR3 RECQL4 RECQL5 REL RELA RELB REPIN1 RERE REST REV1 RFC1 RFC2 RFC3 RFC4 RFC5 RFWD3 RFX1 RFX5 RFXANK RHEB RHOXF2 RICTOR RIDA RIF1 RING1 RLIM RMDN3 RMI1 RNF10 RNF11 RNF111 RNF14 RNF146 RNF168 RNF2 RNF20 RNF34 RNF4 RNF40 RNF43 RNF7 RNF8 RNPS1 RO60 RORA RPA1 RPA2 RPA3 RPAP1 RPAP2 RPL10 RPL10A RPL10L RPL12 RPL13 RPL14 RPL15 RPL17 RPL18 RPL18A RPL19 RPL21 RPL22 RPL23 RPL24 RPL26 RPL27 RPL27A RPL28 RPL29 RPL30 RPL31 RPL32 RPL36A RPL37A RPL38 RPL6 RPL7 RPL7A RPL8 RPLP1 RPLP2 RPN2 RPP14 RPP30 RPP38 RPRD1B RPRD2 RPS11 RPS12 RPS14 RPS15A RPS16 RPS17 RPS18 RPS20 RPS21 RPS23 RPS26 RPS27 RPS27L RPS28 RPS29 RPS3A RPS4X RPS5 RPS6KA3 RPS6KA4 RPS6KA5 RPS6KA6 RPS6KB2 RPS7 RPS8 RPTOR RRAGA RRM1 RRM2 RRN3 RRP12 RRP1B RRP9 RRS1 RSF1 RSL1D1 RTF1 RTN4 RUNX1 RUNX1T1 RUNX2 RUNX3 RUVBL1 RUVBL2 RXRA RXRB RXRG RYBP RYK S100A16 S100A4 S100A6 S100A7 S100A9 S100B SAE1 SAFB SAFB2 SAMHD1 SAP130 SAP18 SAP25 SAP30 SAP30BP SARNP SART1 SART3 SATB1 SBDS SCAND1 SCMH1 SEC13 SEC23A SEC24C SEH1L SELENBP1 SENP1 SENP2 SENP3 SERBP1 SERPINB9 SET SETD1A SETD2 SETD7 SETDB1 SF1 SF3A1 SF3A2 SF3A3 SF3B1 SF3B2 SF3B3 SF3B4 SF3B5 SFN SFPQ SGF29 SGK1 SGO1 SGO2 SH3BGRL SH3BP4 SH3GLB2 SH3KBP1 SHMT1 SHOC2 SHPRH SIAH1 SIAH2 SIK1 SIN3A SIN3B SIRT1 SIRT2 SIRT6 SIRT7 SIVA1 SKI SKIC8 SKIL SKP1 SKP2 SLC25A10 SLTM SLU7 SMAD1 SMAD2 SMAD3 SMAD4 SMAD5 SMAD6 SMAD7 SMAD9 SMARCA1 SMARCA2 SMARCA4 SMARCA5 SMARCAD1 SMARCB1 SMARCC1 SMARCC2 SMARCD1 SMARCD2 SMARCD3 SMARCE1 SMC1A SMC2 SMC3 SMC4 SMG1 SMN1 SMN2 SMNDC1 SMU1 SMURF1 SMURF2 SMYD3 SNAI1 SNAPC1 SNAPIN SNCA SNCAIP SND1 SNF8 SNIP1 SNRNP200 SNRNP40 SNRNP70 SNRPA SNRPA1 SNRPB SNRPB2 SNRPC SNRPD1 SNRPD2 SNRPD3 SNRPE SNRPF SNRPG SNRPN SNTA1 SNU13 SNW1 SNX6 SOCS1 SOCS3 SOD1 SON SORBS2 SORBS3 SOX2 SOX6 SOX9 SP1 SP100 SP3 SPAG5 SPEN SPI1 SPIB SPIN1 SPOP SPTBN1 SQSTM1 SRA1 SRC SRCAP SREBF1 SREBF2 SREK1 SRF SRP14 SRP19 SRP54 SRP68 SRP72 SRPK1 SRPK2 SRRM1 SRRM2 SRRT SRSF1 SRSF10 SRSF11 SRSF2 SRSF3 SRSF4 SRSF5 SRSF6 SRSF7 SRSF9 SRY SS18 SS18L1 SSB SSRP1 SSU72 SSX2IP STAG1 STAG2 STAM2 STAMBP STAT1 STAT2 STAT3 STAT5A STAT5B STAT6 STIP1 STK38 STN1 STRAP STRBP STRIP1 STRN3 STUB1 STX1A SUB1 SUDS3 SUFU SUGP1 SUGT1 SUMO1 SUMO2 SUMO3 SUMO4 SUPT16H SUPT3H SUPT5H SUPT6H SUPT7L SUV39H1 SUV39H2 SUZ12 SVIL SWAP70 SYMPK SYNCRIP SYNE1 SYNE2 TAB1 TACC1 TACC2 TADA2A TADA3 TAF1 TAF10 TAF11 TAF12 TAF13 TAF15 TAF1A TAF1B TAF1C TAF2 TAF3 TAF4 TAF5 TAF5L TAF6 TAF6L TAF7 TAF8 TAF9 TAF9B TAL1 TANK TARBP2 TARDBP TAT TBK1 TBL1X TBL1XR1 TBP TBPL1 TBXA2R TCEA1 TCEA2 TCEAL1 TCERG1 TCF12 TCF3 TCF4 TCF7L2 TCOF1 TDG TDP2 TELO2 TERF1 TERF2 TERF2IP TERT TFAP2A TFAP2C TFAP4 TFCP2 TFDP1 TFE3 TFPT TGFB1I1 TGFBR1 TGIF1 THAP1 THAP11 THAP7 THOC1 THOC2 THOC3 THOC5 THOC6 THOC7 THRA THRAP3 THRB TIA1 TIAL1 TIMELESS TIMM50 TINF2 TJP2 TK1 TKT TLE1 TLE2 TLE3 TLE5 TLK1 TLK2 TLX3 TMPO TNFAIP1 TNFRSF1A TNFRSF1B TNIK TNIP1 TNIP2 TNK2 TNKS TNPO1 TNPO3 TOE1 TOLLIP TOP1 TOP2A TOP2B TOP3A TOPBP1 TOPORS TOR1A TOR1AIP1 TOX4 TP53 TP53BP1 TP53BP2 TP53RK TP63 TP73 TPR TPRKB TPT1 TPX2 TRA2A TRA2B TRADD TRAF2 TRAF4 TRAF6 TRIB3 TRIM21 TRIM23 TRIM24 TRIM25 TRIM27 TRIM28 TRIM32 TRIM33 TRIM35 TRIM41 TRIM5 TRIM55 TRIM63 TRIM69 TRIM8 TRIP12 TRIP13 TRIP4 TRIP6 TRRAP TSC22D1 TSC22D3 TSC22D4 TSG101 TSN TSNAX TSPYL2 TSR1 TTF2 TTN TUBB TWIST1 TXN TXN2 TXNDC9 TXNIP TXNL1 TXNRD1 U2AF1 U2AF2 UBA2 UBA3 UBA5 UBA52 UBASH3B UBB UBC UBD UBE2A UBE2B UBE2C UBE2D1 UBE2D2 UBE2D3 UBE2E1 UBE2E3 UBE2I UBE2L3 UBE2N UBE2S UBE2T UBE2V2 UBE2W UBE2Z UBE3A UBE3C UBE4B UBL4A UBOX5 UBQLN1 UBQLN2 UBQLN4 UBR4 UBR5 UBTF UBXN1 UBXN6 UCHL1 UCHL3 UCHL5 UFD1 UFM1 UHRF1 UHRF2 UIMC1 UNC45A UPF1 UPF2 UPF3B USF1 USF2 USP1 USP10 USP11 USP15 USP16 USP2 USP21 USP22 USP25 USP28 USP36 USP37 USP39 USP4 USP49 USP7 USP8 USP9X UTP14A UTP20 UTRN UXT VAMP2 VBP1 VCP VDR VHL VPS36 VPS4B VPS72 VRK2 WAPL WBP11 WBP4 WDHD1 WDR12 WDR18 WDR26 WDR33 WDR36 WDR4 WDR48 WDR5 WDR77 WDR82 WDR83 WEE1 WIZ WRN WRNIP1 WT1 WWOX WWP1 WWP2 XAB2 XBP1 XIAP XPA XPC XPO1 XPO4 XPO5 XPO7 XPOT XRCC1 XRCC4 XRCC5 XRCC6 XRN2 YAF2 YAP1 YBX1 YBX3 YEATS2 YEATS4 YLPM1 YTHDC1 YWHAB YWHAG YWHAH YWHAQ YWHAZ YY1 YY1AP1 ZBTB16 ZBTB17 ZBTB3 ZBTB32 ZBTB33 ZBTB35 ZBTB7A ZBTB7B ZBTB9 ZC3H15 ZC3H18 ZC3HAV1 ZC3HC1 ZCCHC8 ZEB1 ZEB2 ZFP36 ZFP36L1 ZFPM2 ZFR ZHX1 ZMIZ2 ZMYM2 ZMYM3 ZMYND11 ZMYND8 ZNF148 ZNF207 ZNF212 ZNF217 ZNF24 ZNF281 ZNF326 ZNF408 ZNF446 ZNF451 ZNF496 ZNF512B ZNF638 ZNF687 ZNF830 ZPR1 ZRANB1 ZRANB2 ZSCAN1 ZW10 ZWINT ZYX ZZZ3
